Source: Rummagene, which extracts columns of genes from supplementary tables. Genes are given as human symbols even where the study used another organism, and not in the table's order.

Genes (42): ALCAM, ANLN, ARHGAP33, ASAP2, B3GNT5, C1QA, CACNA1E, CCDC18, CCND1, CD86, CFB, CORO2A, CSF2RB, CXCR2, DEPDC1, DGKH, DYNC2H1, ESPL1, GAS2L3, GPSM2, HIP1, IFIT3, IFNG, IL13RA1, IL1B, IQGAP3, JAML, KIF2C, MMP8, MTUS1, MX1, MX2, MYOF, OAS2, OSBPL3, QPCT, RSAD2, SAPCD2, SKA3, STIL, TJP2, WNT10A
Column: NIHMS70377-supplement-Supplementary_tables.pdf-9-CEACAM1
Caption: cells isolated from Il6-/- vs Il6flox/flox control mice was defined as IL-6 target genes (**Supplementary Table 1**)

Genes (45): ASPM, ATR, AURKA, AURKB, BUB1, CCNB1, CDC20, CDCA8, CENPF, CHTF18, CIT, CLSPN, CPD, CTPS1, DDX60, DEPDC1B, ECT2, ERI2, FOXM1, GPR65, HMMR, HSH2D, IFIT1, KIF4A, KNL1, MACF1, MDN1, MELK, NCAPG, NHSL2, PFAS, PIK3AP1, PLK1, PRR11, RAD51AP1, RAD54L, RASSF4, SLFN12, TACC3, TICRR, TNKS, TTN, USP18, USP31, ZBED6
Column: NIHMS70377-supplement-Supplementary_tables.pdf-10-HIST1H3A
Caption: cells isolated from Il6-/- vs Il6flox/flox control mice was defined as IL-6 target genes (**Supplementary Table 1**)

Genes (45): AHNAK, ATP2B4, BRIP1, CAD, CDCA2, CENPE, CEP350, COBLL1, CPT1A, CTSW, DHX58, DOCK5, DYNC1H1, ENDOD1, FLNB, FN1, HELZ2, HERC1, HERC6, HIVEP3, HTT, HUWE1, IFIH1, KIF11, KIF18B, KIF20B, KIFC1, KMT2A, MKI67, MYBL2, MYCBP2, MYO5A, NLRC5, PKD1, RORA, RTP4, SACS, SAMD9L, SLC20A1, SMG1, SPAG5, SPDL1, TRRAP, UBR4, VPS13D
Column: NIHMS70377-supplement-Supplementary_tables.pdf-11-BRCA1
Caption: cells isolated from Il6-/- vs Il6flox/flox control mice was defined as IL-6 target genes (**Supplementary Table 1**)

Genes (51): ABL2, ATAD2, ATAD5, ATP10A, ATP2A2, BIRC6, CCNB2, CDCA3, CDK1, CENPO, CHD8, CHD9, DLGAP5, DNAH8, E2F8, EMILIN2, FBLN1, H3C11, H3C7, HEATR1, HERC2, IPO4, IRF7, KIF20A, KMT2C, KMT2D, LAIR1, MORC3, NCAPD2, NCAPG2, NUDT4, OAS3, OASL, PCNT, PGLYRP1, PIEZO1, PKD1L3, PMF1, PML, PRC1, PRKD3, RACGAP1, RAP1GAP2, RIF1, SLFN5, USP24, USP34, USP48, VPS13C, ZNFX1, ZZEF1
Column: NIHMS70377-supplement-Supplementary_tables.pdf-12-ITGAM
Caption: cells isolated from Il6-/- vs Il6flox/flox control mice was defined as IL-6 target genes (**Supplementary Table 1**)

Genes (44): ABHD4, ADCK2, ARL5C, ATP5MG, CD82, CDKN1B, CXCR5, DEDD2, ERGIC3, FAM117B, GIMAP6, GM2A, GPR146, GPR171, GPSM3, GSN, JTB, NCOA7, NDUFA6, NDUFA7, PLPP6, PTMS, RAPSN, RASGRP4, RGS10, RPL18, RPS14, RPS15A, RPS18, RPS3, RPS8, RPS9, SATB1, SELENOP, SMCO4, TCAIM, TMEM59, TNFRSF18, TNFRSF4, TNFRSF9, USE1, YPEL3, YPEL5, ZFAND3
Column: NIHMS70377-supplement-Supplementary_tables.pdf-14-RHBDD2
Caption: cells isolated from Il6-/- vs Il6flox/flox control mice was defined as IL-6 target genes (**Supplementary Table 1**)

Genes (36): ADORA3, ALDOC, ARHGEF5, ASB2, BCKDHA, CASP6, CASTOR1, CD8B, CYB5A, EGLN3, HCST, IGF2BP2, IGSF23, JDP2, LENG9, MAP1LC3A, MARCKS, MIMS2, MPG, NFASC, NIPAL1, NUDT22, OAZ2, PIM2, RAB33B, RAMP3, RPS19, SBK2, SLC41A3, SOCS3, TM2D3, TMEM42, TMEM9, TMIE, TRAPPC6A, WLS
Column: NIHMS70377-supplement-Supplementary_tables.pdf-15-ISOC2B
Caption: cells isolated from Il6-/- vs Il6flox/flox control mice was defined as IL-6 target genes (**Supplementary Table 1**)

Paper: PMC5164931
